Paper: PMC13751987
Source: Rummagene, which extracts columns of genes from supplementary tables. Genes are given as human symbols even where the study used another organism, and not in the table's order.

Column: 13568_2026_2098_MOESM1_ESM.docx-0-ID
Genes (413): ABLIM1, ABO, ABTB3, ACOT9, ACSM3, ACSS3, ACVR1C, ADAP2, ADGRL1, AFMID, AGBL3, AIFM3, AK5, AKAP5, ALCAM, ALDH5A1, ALKBH2, ALOX15, AMIGO1, ANK1, ANKRD34A, ANKRD6, ANKS6, AP3B2, APBB1, APOBEC3H, APOLD1, ARHGEF10L, ARL17A, ARL17B, ARPIN, ASCC2, B3GALT2, B3GNT7, BACE2, BAG1, BAG3, BAIAP3, BBOF1, BCL2L1, BEX2, BEX4, C12orf57, C1QA, CACNA1I, CACNG8, CADM1, CAMK4, CARM1, CATSPER2, CC2D2A, CCDC107, CCDC180, CCL4L1, CCL4L2, CCR7, CD248, CD28, CD300E, CD72, CD86, CD9, CDC34, CDCA7, CDKN1C, CDKN2B, CEACAM1, CEBPE, CENPE, CEP78, CES1, CFH, CGAS, CHST2, CKB, CLC, CLIC5, CLSTN3, CMC1, CNIH3, CNKSR2, CNTLN, COLQ, CPAMD8, CPNE5, CPNE8, CROCC2, CTSL, CXCL8, CXCR6, CYBB, CYP4F12, DAGLA, DCAF12, DDIT4, DHRS3, DNA2, DNAJC30, DOCK3, DPM2, DPP4, DUSP1, DUSP2, DYNC2I2, EEF1B2, EEIG1, EGR1, ENC1, EPHA4, EPHB4, EPHX2, EPPK1, EVA1C, EZH2, FAH, FAM171A1, FBLN2, FCER1G, FCRL5, FEZ1, FKBP5, FLT4, FMNL2, FN1, FNBP1L, FOS, FRRS1, G0S2, GALNT12, GAMT, GATA1, GATA2, GIPC3, GLB1L3, GLRX5, GMPR, GOLM1, GPC2, GPR146, GPR153, GPR55, GSPT1, GUCA1B, GYPC, GZMK, H3C10, HAGH, HBA1, HBA2, HNMT, HOXC4, HSBP1L1, HSD17B8, IFI16, IFI30, IFT140, IGF2BP2, IL1RN, IL5RA, IL6ST, IL7R, IRF4, ITGA6, ITPRIPL2, JUN, JUNB, KANK2, KIF5C, KIR3DL2, KIT, KLC3, KLF4, KLRB1, KNL1, KRT72, KYNU, LAMA5, LAPTM4B, LDLRAP1, LEF1, LGALS3, LILRA5, LILRB1, LILRB4, LMNB1, LMO7, LOC100996709, LOC102723728, LOXL3, LRATD2, LRP1, LRRC37A2, LRRN3, LTBP3, LTK, MAFB, MAMDC4, MATCAP1, MCF2L, ME3, MEGF6, MERTK, METAP1D, MID2, MLH3, MMP14, MMP17, MRC2, MS4A14, MS4A4A, MS4A7, MSR1, MTHFD2, MTUS1, MYL4, MYOF, MYOM1, MZT2A, NAIP, NBPF8, NCR1, NCR3, NET1, NETO2, NFIX, NFKBIZ, NHSL3, NLRP2, NOG, NOMO2, NPDC1, NPIPB4, NPRL3, NR1D1, NR3C2, NR4A1, NRCAM, NSG1, NT5C3B, OASL, OLFM2, OLIG2, OSCAR, OSM, OST4, OVGP1, OXNAD1, P2RY14, PAGE2B, PALM2AKAP2, PAQR4, PASK, PBX1, PDE4A, PDGFB, PER3, PIF1, PIK3AP1, PIK3IP1, PKIA, PLCL1, PLEKHB1, PLEKHG4, PLSCR1, PLXNB2, POLL, PPP2R3B, PRAG1, PRR11, PRSS33, PSMF1, PTGDR2, PTGS2, PTPRO, RAB44, RARG, RASGRF2, RASSF4, RBBP8, RBM38, RBM44, REEP6, RELL1, RETREG1, RFLNB, RGCC, RGS1, RNF157, RNF227, ROBO3, RORC, RPL12, RPL22, RPL37, RPLP2, RPS14, RPS21, RPS23, RPS25, RPS27, RPS28, RPS29, RPS6KA2, RTKN2, RYR1, SALL2, SAT1, SATB1, SCART1, SCML1, SDC3, SDR42E1, SELENBP1, SELENOM, SERPINH1, SESN1, SESTD1, SH2D2A, SH3RF3, SHISA4, SHROOM1, SIDT2, SIGLEC8, SIRAL2, SIRPG, SLAMF1, SLC12A1, SLC15A2, SLC1A4, SLC22A1, SLC22A17, SLC25A19, SLC25A24, SLC25A39, SLC29A1, SLC2A6, SLC2A9, SLC37A2, SLC45A3, SLC4A10, SLC7A7, SMPD3, SPEG, SPNS3, ST6GALNAC3, STX2, SUSD4, SVIP, SYNJ2, TAFA2, TAGLN, TAL1, TAS1R3, TBC1D32, TC2N, TCF7, TCN2, TEF, TESC, TESPA1, TFEC, THEM5, THNSL1, TIMELESS, TJP3, TLE2, TLR7, TMA7, TMEM106A, TMEM150B, TMEM272, TMIGD2, TNFAIP6, TNFRSF25, TNFSF10, TNFSF13B, TNS1, TOGARAM2, TOMM7, TONSL, TPGS2, TPPP3, TRABD2A, TRAF3IP2, TRIB1, TRIM47, TSPAN5, TUBB6, TXK, TYMP, UBASH3A, UBB, UBXN6, UPB1, USP27X, USP53, VAMP5, VCAN, VSIG1, WDR86, ZBTB16, ZFP28, ZFP36, ZFYVE9, ZMYND15, ZNF222, ZNF331, ZNF385A, ZNF438, ZNF483, ZNF540, ZNF703, ZWINT

Column: 13568_2026_2098_MOESM2_ESM.docx-0-ID
Genes (356): ABLIM1, ABTB3, ACSS3, ACVR1C, ADAMTS1, ADAP2, ADGRL1, ADIPOR1, ADM, ADPRH, AIFM3, AKAP12, AKAP5, ALDH5A1, ALKBH2, AMIGO1, ANKRD6, ANKS6, AP3B2, APBA2, APBB1, ARMH1, ASCC2, ASGR2, BAG1, BAG3, BAIAP3, BBOF1, BCL2L1, BEX2, BEX4, BRCA1, C9orf78, CA6, CACNA1I, CACNA2D4, CACNG6, CACNG8, CADM1, CAMK4, CATSPER2, CC2D2A, CCDC180, CCDC71L, CCL4L1, CCL4L2, CCR7, CD28, CD300C, CD300E, CD36, CD40LG, CD72, CDC34, CDCA7, CES1, CFH, CKB, CLC, CLIC5, CMC1, CNIH3, CNKSR2, COL6A1, COL6A3, COL9A3, COLQ, CROCC2, CXCL1, CXCL8, DAAM2, DCAF12, DCHS1, DDIAS, DDX11, DMTN, DNA2, DPM2, DPP4, DUSP1, DUSP2, DYNC2I2, EDAR, EEF1B2, EEIG1, EGR1, EIF3C, EPB42, EPHA1, EPHB4, EPHX1, EPHX2, EPPK1, ESPN, FAM171A1, FBXO7, FCAR, FCER1A, FCER1G, FCGR3B, FCRL5, FGFR1, FKBP5, FKBP8, FLT4, FNBP1L, FOS, FUT7, G0S2, GALNT12, GATA1, GATA2, GLRX5, GMPR, GOLGA8A, GPR153, GPR27, GPR55, GSPT1, GSPT2, GSTM3, GUK1, GYPC, HBQ1, HCAR3, HDC, HLA-DRB1, HNMT, HOXC4, HSBP1L1, HSD17B8, HSPG2, IER3, IFI30, IFT140, IFT38, IGF2BP2, IGFBP3, IL1RN, IL2RA, IL5RA, IL6ST, IL7R, IRS1, ITGA1, ITGA3, ITGA6, ITPRIPL2, JUN, JUNB, KANK2, KIAA0319, KIT, KLC3, KLF1, KLF13, KLF4, KLRB1, KLRC1, KLRC4, KRT72, KRT73, KYNU, LEF1, LGALS3, LGALSL, LILRA5, LILRB4, LMLN, LMNB1, LMO7, LPAR1, LTA4H, LTBP3, LTK, LYL1, MAFB, MAMDC4, MARCKS, MCEMP1, MCF2L, MEGF6, METAP1D, MGAM2, MID2, MLH3, MMP14, MRC2, MRPL46, MS4A14, MS4A4A, MS4A7, MTUS1, MYL4, MYOM1, MZT2A, NAIP, NAMPT, NBEA, NCR3, NEO1, NET1, NETO2, NFIX, NLRP2, NOG, NPDC1, NPRL3, NQO2, NR1D1, NR3C2, NR4A1, NT5C3B, ODAD4, OLFM2, OMG, OPTN, OSM, OVGP1, OXNAD1, P2RY14, PAGE2B, PATJ, PCGF5, PDE4A, PDGFB, PI3, PIK3IP1, PKIA, PLA2G7, PLAG1, PLD6, PLEKHG4, PLSCR1, PLVAP, POLL, PRR11, PSMF1, PSRC1, PTGS2, RAB33A, RAB44, RASGEF1A, RASGRF2, RAVER2, RBM38, RCAN3, RELL1, RETREG1, RGCC, RNF10, RNF157, ROBO3, RORC, RPL22, RPLP2, RPS23, RPS5, RTKN2, RTN2, RYR1, S100A9, SALL2, SAPCD2, SARDH, SAT1, SATB1, SCML1, SDC2, SDR42E1, SELENBP1, SERPINH1, SESN1, SH2B2, SH3RF3, SH3YL1, SHARPIN, SHISA4, SIRPG, SLAMF1, SLC22A1, SLC24A4, SLC25A39, SLC26A8, SLC2A6, SLC39A8, SLC45A3, SLC4A10, SLPI, SMIM24, SNX21, SOCS7, SORBS3, SPEG, SPOCK2, SPON1, ST3GAL4, ST6GALNAC3, STAC3, SUSD4, SYNJ2, TAF4B, TAFA2, TAGLN, TBC1D2, TBC1D32, TCF7, TCN2, TEF, TESC, TESPA1, TFEC, TG, THEM5, THNSL1, TIGIT, TMEM106A, TMEM121B, TMEM150B, TMEM220, TMIGD2, TNFRSF25, TNFRSF9, TNS1, TP53I11, TPGS2, TRABD2A, TRAPPC6A, TRIB1, TRIM7, TSHZ2, TSPAN18, TSPAN5, TTC12, TTC9, TXK, UBB, UBXN6, USP27X, USP53, VASH1, VPS9D1, WDR86, YBX1, YES1, ZBTB16, ZBTB32, ZBTB47, ZDHHC19, ZFP36, ZFP37, ZFYVE9, ZNF438, ZNF483, ZNF717, ZNF823

Column: 13568_2026_2098_MOESM3_ESM.docx-0-Gene
Genes (52): ALDH5A1, ALKBH2, AMIGO1, APBB1, BAG3, BCL2L1, CCL4L1, CD300E, CD72, CES1, CFH, CLC, CLIC5, CXCL8, DPP4, FAM171A1, FLT4, GMPR, HSD17B8, IL1RN, IL5RA, IL6ST, IL7R, JUN, KIT, KLF4, KLRB1, KYNU, LGALS3, LILRA5, LILRB4, LMNB1, MID2, MMP14, MRC2, NCR3, NET1, NOG, NPDC1, NR1D1, NR3C2, OLFM2, OSM, PDE4A, PDGFB, RELL1, SERPINH1, SIRPG, SLAMF1, TAGLN, TMEM106A, UBB
